Gene lists read by software from the paper's tables and supplementary files (Rummagene). Names were converted to human gene symbols, whatever the organism studied; row order is not kept.

Genes (39): AEN, ARC, ARG2, ARTN, ATF3, BTG2, CCN1, CCNE2, CDKN1A, CXCL2, CXCL3, CXCL8, DUSP1, FGF19, FOS, GADD45A, GDF15, HBEGF, HMGCS1, IDI1, INSIG1, JUN, KRTAP2-3, MLYCD, MSMO1, MVK, NR4A1, NR4A2, OSGIN1, PHLDA3, PLK3, PPM1D, PPP1R15A, SERPINB5, SESN2, SFN, SIK1, SPRR2D, TSC22D3
Column: jci-134-175031-s095.pdf-0-gene_name

Genes (44): ACAT2, ACSS2, AVPI1, BBC3, CA2, CCNE1, CDC25A, CSRNP1, CYP51A1, DDB2, DDIT3, DHCR7, DRAM1, DUSP14, DUSP7, E2F2, FDFT1, FHL2, GEM, HMGCR, HOGA1, HSD17B7, IER5, INPP1, ISG15, LDLR, LHX2, LRRD1, MVD, NPC1, PCSK9, PI4K2A, PLAU, PLK2, RNF19B, RTN4R, SERPINE1, SQLE, TNFSF9, TRAF4, TRIAP1, TRIB3, ULBP2, ZNF367
Column: jci-134-175031-s095.pdf-1-PMAIP1

Genes (24): AURKA, BUB1, CCNB1, CCNB2, CDC20, CEBPB, CENPF, DCTN5, DLGAP5, FDXR, HILPDA, HMMR, KIF20A, MAT2A, METTL2B, MPL, NEK2, PDLIM3, PEA15, PIF1, PLK1, PSRC1, RPL22L1, SRSF5
Column: jci-134-175031-s095.pdf-2-HMOX1

Paper: PMC10904055
